Paper: PMC12790587
Source: Rummagene, which extracts columns of genes from supplementary tables. Genes are given as human symbols even where the study used another organism, and not in the table's order.

Column: mmc2.xlsx-Table_S1-Gene
Genes (55): AFG2B ARHGAP31 ATP2B3 BCAP31 CACNA1A COL4A1 CSNK2B CTNNB1 CYP2U1 DEPDC5 F11 F8 FGFR1 GLI3 GNB1 GRIA3 HSPG2 KAT6B KCNJ11 KCNT2 KDM5C KIDINS220 KIF1A KMT2E L1CAM LZTR1 MAPK8IP3 MED12L MFN2 NFIA NOTCH3 NRCAM NT5C2 PIK3R2 PLCB4 POLG POLG2 PROC PTPN11 RAB5C SCN1A SCN2A SCN8A SET SLC1A4 SPAST SYNE2 TMX2 TOR1A TRIO TTN TUBA1A TUBB4A VWF ZIC2
